Source: Rummagene, which extracts columns of genes from supplementary tables. Genes are given as human symbols even where the study used another organism, and not in the table's order.

Genes (20): TNFSF13B IL1B GBP5 IKBKE IL18 IRF9 TLR8 AIM2 GZMB GZMA NLRP1 APOE IRF1 GBP1 ICAM1 VCAM1 CD274 PRDM1 PRF1 CCL5
Column: jir-16-5865.nxml--MCC
Caption: EPC, DMCN, Closeness, Degree, MNC, and MCC to obtain the top 20 hub genes (**Table 2**)  The Top 20 Hub Genes Rank in cytoHubbaIL1BIRF1CD274CCL5IL18TLR8APOEVCAM1BTKPRF1ICAM1AIM2TNFSF13BGZMBGZMAGBP5PRDM1IKBKEGBP1BIRC3

Genes (20): TNFSF13B GBP5 APOE ICAM1 CCL5 GZMB BIRC3 IKBKE PRF1 IRF9 GZMA IL18 AIM2 PRDM1 GBP1 TLR8 IRF1 IL1B VCAM1 CD274
Column: jir-16-5865.nxml--MNC

Genes (20): GBP1 TLR8 TNFSF13B ICAM1 GZMA CD274 GBP5 PRDM1 APOE VCAM1 CCL5 IL18 BTK AIM2 PRF1 IRF9 GZMB IL1B IRF1 BIRC3
Column: jir-16-5865.nxml--Degree; jir-16-5865.nxml--EPC

Genes (20): BIRC3 GZMA IKBKE GBP1 GZMB IL1B CCL5 AIM2 TNFSF13B TLR8 PRDM1 IRF1 BTK IL18 CD274 GBP5 IRF9 ICAM1 VCAM1 PRF1
Column: jir-16-5865.nxml--Closeness

Genes (20): BST2 ICAM1 GZMB IL18 GZMA NLRP1 GBP1 VCAM1 IRF9 TLR8 CARD8 APOE AIM2 CD274 CHI3L1 IL32 GBP5 PRF1 TNFSF13B CCL5
Column: jir-16-5865.nxml--DMCN

Genes (20): GZMA IKBKE CD274 APOE GZMB IL1B BIRC3 AIM2 ICAM1 CCL5 VCAM1 IL18 GBP1 BTK PRDM1 TNFSF13B TLR8 GBP5 IRF1 PRF1
Column: jir-16-5865.nxml--Stress

Paper: PMC10710186
